Paper: PMC2881549
Source: Rummagene, which extracts columns of genes from supplementary tables. Genes are given as human symbols even where the study used another organism, and not in the table's order.

Column: v1.xml-Table_1-Zeolitetopology
Genes (5): FAU, LTA, FER, OPRM1, C11orf65
